Paper: PMC8535298
Source: Rummagene, which extracts columns of genes from supplementary tables. Genes are given as human symbols even where the study used another organism, and not in the table's order.

Column: foods-10-02302.nxml--Samples
Caption: and EYP (3%) remain constant. Seventeen formulations obtained in this way are shown in **Table 1**  Steady shear power-law parameters of the ice cream mixtures contained CSOB with ingredient compositionsC1C2C3C4C5C6C7C8C9C10C11C12C13C14C15C16C17
Genes (10): C12orf57, C2, C3, C4A, C5, C6, C7, C9, PLAC8, SUPT20H
